Paper: PMC12475283
Source: Rummagene, which extracts columns of genes from supplementary tables. Genes are given as human symbols even where the study used another organism, and not in the table's order.

Column: 41598_2025_8881_MOESM1_ESM.xlsx-TableS1-TableS1_genes_primers_and_protein_antibodies
Genes (12): USP2, COL6A1, THBS1, GAPDH, LAMA5, ITGB7, LAMC1, LAMB2, COL1A1, ITGA11, COL1A2, COL6A3

Column: 41598_2025_8881_MOESM1_ESM.xlsx-TableS2-Unnamed_80; 41598_2025_8881_MOESM1_ESM.xlsx-TableS2-Unnamed_92
Genes (25): ITGB7, RAPGEF1, MYL9, ITGA11, FLNB, TNXB, AKT2, TLN1, COL1A2, COL6A3, BCL2, FLNA, ZYX, VEGFA, PDPK1, THBS1, ARHGAP35, PIP5K1C, EGF, LAMA5, COL1A1, LAMB2, LAMC1, IGF1R, COL6A1

Column: 41598_2025_8881_MOESM1_ESM.xlsx-TableS3-TableS3_DEGs_of_USP2_high_vs_low_groups_in_TCGA-STAD
Genes (434): JPH2, PDLIM4, DNAJB5, LDOC1, PHLDA2, AMOTL1, INHBB, CRABP2, ECT2, PBX1, PIGR, SMTN, CDKN1C, PPP1R14A, TTR, ECRG4, FERMT2, ARHGEF26, DEFB1, CXCL3, HSPB7, LAMA3, CAPN8, LRRN1, C11orf96, CHRDL1, PSAT1, UPK3A, SLC51B, ABI3BP, PALM, RCAN2, LYNX1, IGFBP4, SELENOM, DACT3, SNTA1, ZNF853, IRAG1, SLC7A9, SLC29A4, KRT18, PRUNE2, GAMT, FHL1, IFITM1, RASL12, MRGPRF, C8orf88, CRABP1, THBS4, MYL9, MAPRE3, SLC13A2, PRAP1, ANKRD22, SHISA4, DMD, LMOD1, NR2F1, SFN, RBPMS2, CHST13, LTBP3, CGNL1, TSPAN18, MFAP4, SLC15A1, ACTG2, ST6GALNAC1, MARK1, GPRC5A, ARL4D, NPW, APOD, CTAG2, SGCA, AGR2, GEM, PDZRN3, NCS1, KANK2, CCL18, UBD, L1CAM, FBXO17, PLEK2, PGM5, GNLY, FABP1, PDK4, SMIM10, C7, SST, CLIP3, NKG7, CLDN3, ATP1B1, SLCO4A1, IDO1, RPL22L1, SELP, DUSP4, HIF3A, BEX1, FAM3B, SELENOP, SGPP2, GNAZ, PROS1, CCL4L2, MN1, RTL8B, SYNPO2, EFEMP1, TM4SF5, SLC6A14, NGFR, ARHGAP23, DNALI1, CPXM2, ABCG2, GSTA1, PDZK1IP1, EML1, FOSB, TNFSF9, DES, HSPB6, SLC2A4, GFRA1, CCL19, CDIP1, APOA1, ANGPTL1, GNAO1, PRAME, PBK, KLF15, SYNGR1, SALL2, VANGL2, CSPG4, TUBB6, SNCG, SLC26A3, APBB1, OBSL1, KCNK1, TPPP3, WASF3, COXFA4L3, F10, DAAM2, PCSK9, PKIG, CEL, CXCL5, ZCCHC24, CES1, IGF2BP1, CFL2, PEG10, GREM2, SPEG, MEP1A, SRPX, ETNK2, NDN, TFAP2A, PDE9A, GPX3, MYB, PPP1R12B, PCSK1N, HAND2, GBP4, MYLK, ITGA7, BEX3, MAGEA6, ADH1B, AMH, PID1, RAB27B, WFDC2, DIPK1B, TMOD1, BOC, SERPINB5, APOA4, SYNM, PI16, FXYD6, PTGDS, TENT5B, ARHGEF25, MAGEA3, PODN, FRZB, MLF1, LAMC2, TACR2, PTP4A3, SGCE, COL9A3, BMP7, CLDN6, RERG, LIMS2, SYT7, CALD1, LARP6, SFRP1, NRSN2, ALPI, SIX2, COL14A1, TAGLN, REEP2, CHRDL2, BCAM, CACNA1H, BEX4, FBLN1, GNG4, CRISPLD1, XPNPEP2, ANPEP, VSTM2L, FOXF1, ADCY5, CTSE, ROR2, TSPAN7, SNCAIP, FGFR1, WNK2, TNS1, CAPN6, KCNMB1, TCF7L1, GPC3, GBP1, CD55, NCCRP1, PRIMA1, KRT23, CXCL9, IGF2, LIPH, CKB, VIP, PCP4, SMO, COL4A5, SMIM24, ARMCX1, BARX1, SVIL, THBD, CXCL14, CAVIN2, ERN2, CBX6, MMP1, GGT7, TAP1, CHGA, SLCO2A1, NPSR1, KCNH2, MST1R, CPE, FAXDC2, SPON1, CXCL10, RASL11A, ATP1A2, FLNC, PSD, GMDS, ADAM33, LMNB1, SCAMP5, CCL4, SCARA3, SLIT3, CYBRD1, ACTA2, RGMA, S100P, PCP4L1, DPYSL3, MAGEA12, HOXA4, REEP1, TNS4, MTSS1, WARS1, FBLN5, MUC1, MMP12, PPP1R3C, CNTFR, GSTM3, CHGB, APOB, MGP, FKBP10, MSI1, CCL21, PLIN4, C16orf89, ORM2, GFRA3, CIB2, KCNK3, ANKRD65, AOC3, HPN, APOC3, RRM2, RBP1, VIL1, BST2, NTN1, CXCL1, TSPYL5, CASQ2, C3orf70, SEMA6A, GZMB, TBKBP1, HLA-DRB5, CPED1, LRP3, MAMDC2, C14orf132, PLAUR, MYH10, MYH11, PLTP, PGC, TSPAN1, MAPK8IP1, MAP1B, ACKR1, ASB2, MAOB, PTN, SLC22A17, CDCA7, SCRN1, CCDC80, CTSF, ESPN, PLN, OGN, FCGR3A, RGN, KCNMA1, PRSS2, SPARCL1, TPM2, PFN2, CAP2, RBP4, S1PR3, SLC7A2, LDB3, GBP5, ORM1, PDLIM3, EEF1A2, BEX2, MAGEA4, UCHL1, LTF, CTF1, CLEC3B, CNN1, PTGIS, RAI2, TNXB, CERS4, CREB3L3, TSPAN2, FBXO27, JAM3, SFRP2, SH2D4A, TCEAL2, QPRT, ITGB4, PLS1, DACT2, ELN, CXCL11, SORBS1, CRYAB, PRELP, RSPO3, MSRB3, FOXF2, ZNF704, DTX3, ANXA9, HMGCS2, COMP, RAB34, CLU, TGFB1I1, ETHE1, NPTXR, S100A7, CXCL8, S100A6, GZMA, MYOCD, HLA-DQB1, MAL, NOTUM, AGT, TP53INP2, RGS5, SMOC2, MTCL2, HSPB8, FBXO2, RBP2, CACNG4, CSAG1, FLNA

Column: 41598_2025_8881_MOESM1_ESM.xlsx-TableS4-Unnamed_57
Genes (66): APOA1, TMOD1, ROR2, NDN, LTBP3, TM4SF5, CXCL3, CYBRD1, PROS1, APOB, C14orf132, SNCG, CDIP1, RCAN2, SLC22A17, DAAM2, SLCO2A1, SFRP2, LARP6, FRZB, GAMT, BEX3, CHRDL2, GPX3, PDE9A, ARMCX1, CDCA7, JAM3, COL4A5, BEX4, EFEMP1, BOC, CPE, SELP, APOD, KLF15, GFRA1, SMIM10, C11orf96, MGP, ITGB4, SLCO4A1, COL14A1, RGS5, CCDC80, RAB34, CREB3L3, TAP1, SPON1, MYB, PTGIS, RTL8B, FBLN5, AMOTL1, ANKRD22, FKBP10, CHRDL1, PSAT1, SGCE, THBD, GEM, SEMA6A, PLTP, SLIT3, TSPAN7, KCNK3

Column: 41598_2025_8881_MOESM1_ESM.xlsx-TableS4-Unnamed_63
Genes (11): SLIT3, CYBRD1, SFRP2, FRZB, SNCG, RGS5, PTGIS, ITGB4, CXCL3, TMOD1, CHRDL2
